Gene lists read by software from the paper's tables and supplementary files (Rummagene). Names were converted to human gene symbols, whatever the organism studied; row order is not kept.

Genes (20): IFNG, ANXA2, TNFRSF18, CISH, GZMB, CMTM6, MT2A, TCF7, TNFRSF4, LGALS3, LTA, CD99, SELL, IL4I1, NFKBIA, SLAMF1, IL2RA, VIM, TNFRSF1B, S100A11
Column: 41467_2024_49050_MOESM4_ESM.xlsx-Supplementary_Data_4-Unnamed_0

Genes (20): MYL12A, MT2A, CCR7, RGS1, LTB, LGALS1, CLIC1, TCF7, LTA, SOCS1, CD40LG, CISH, ANXA2, TNF, VIM, S100A10, CD7, S100A6, TNFRSF4, S100A11
Column: 41467_2024_49050_MOESM4_ESM.xlsx-Supplementary_Data_4-Unnamed_5

Genes (41): KLRK1, NCR3, CCR5, CCR7, ICOSLG, PDCD1LG2, B3GAT1, SDC1, SELL, NCR1, TNFRSF17, FAS, CXCR4, ITGAE, PECAM1, HAVCR2, CTLA4, NCAM1, FUT4, ICAM1, KLRD1, KLRB1, CRLF2, THBD, CXCR5, CXCR3, BTLA, TNFRSF4, CCR6, TNFSF11, CEACAM8, NCR2, CCR4, LAMP1, VTCN1, PROM1, IL7R, ICOS, LAG3, IL3RA, DPP4
Column: 41467_2024_49050_MOESM4_ESM.xlsx-Supplementary_Data_5-Supplementary_Data_5_ADT_markers_for_each_CD4_T_cluster

Genes (1972): UCK2, TNFSF14, ANXA1, EIF3D, TIMM44, KDM6B, CCR2, NOLC1, TBC1D15, OAS1, CD47, CCL5, MX1, SDHAF3, IQGAP2, FTH1, TSHZ2, IGFBP4, ATP6V0D1, TSPYL2, P2RY14, CSRNP1, EIF1, SMDT1, STARD3NL, NAP1L4, UBE2N, EIF4A2, ENO1, ACOT9, STK4, GYG1, TMIGD2, NSMCE1, MYL12B, CACYBP, BTG1, GPX4, MT-ATP6, SPOUT1, CHMP4B, PDCD4, NEFL, IL7R, MARCKSL1, STAT4, PTBP1, AHCY, NOL11, YWHAQ, SH3GLB1, EIF3A, SLC3A2, EIF5B, GMPS, PSMC3, MT1F, PRDX3, RBPJ, TRA2B, EXOSC7, ITGA4, UTP11, TUFM, FAM162A, ATOX1, DDX60, UNC119, RUVBL1, GSDMD, MSN, NACA, TMED2, PRDM1, PA2G4, SEC61A1, ALOX5AP, MAPRE1, BLM, HNRNPAB, SEC13, HTATSF1, LCP1, OPTN, ILF3, GMPPB, POLR1G, HMGN2, SLC40A1, CISD3, TXLNG, CARD19, CCNL2, ARRDC2, ILK, TIGIT, DSTN, S100A6, MAP2K1, GNL1, MAGOHB, PSAT1, DDX39A, CCNI, UQCC2, MT-ATP8, HUWE1, CMC2, KDELR2, ZRANB2, GOLIM4, RNF19A, USP28, ATP8A1, MT-ND2, LPAR6, NPM1, SLX9, DNAJC2, TOMM5, CD38, NIPBL, STAG3, FCGR3A, PDIA4, MT2A, CCT7, HSPA1B, DHRS7, ARMC10, RFC1, SORL1, DDX21, HNRNPDL, SLA2, ZC3H15, PUS7, LUC7L, ICAM3, CCDC124, UBAC2, ASNS, TXNDC11, LRRC59, PLAUR, SLC39A8, SELL, TCP1, TMEM9, TMEM39A, JUN, NR3C1, CHCHD10, CD58, METTL1, DNTTIP2, SLC75A1, FKBP1A, EMC3, TRADD, ARL4C, ADSL, PRMT5, DEK, ILF2, GPR174, BCL2A1, KPNB1, MTCH1, JMJD6, SPCS1, NIFK, ALDOA, NICOL1, FYB1, CTSW, CSK, NME4, PDCD2, OLA1, SEC24D, CDC42, TPST2, HIF1A, TTF2, GZMK, SMAP2, MBNL2, ATP5MK, EMC6, SSR4, SEC11C, NELL2, NOB1, TXNIP, NUP62, GBP4, NAT10, SP110, PTMA, HACD3, CD96, CD70, SRSF9, UBE2S, SEL1L, NAA20, KLRF1, TIMP1, PTPN22, TRMT6, ZNF292, HSP90AB1, PIK3IP1, UFL1, SPHK1, RANBP1, GDI1, TRAF1, IFT38, KLF10, MIX23, C1orf21, DNAJB11, KIAA0319L, IFNGR2, EMC8, XCL1, HLA-A, GSTP1, MRTO4, XCL2, TOMM22, CAPN2, ASXL1, KLRC3, IFIT2, NOP16, ANKLE2, CCDC107, ZMPSTE24, CALCOCO1, TIMM17A, WBP1, APOBEC3C, RUVBL2, PPA1, HSPA8, BTN3A1, CISD1, SH3KBP1, FGFBP2, PRR5L, HDDC2, ENOPH1, BEX3, ADSS2, CASP4, COX17, SH3BP5, PFN1, LEF1, DUSP1, GTPBP4, EIF3H, GADD45B, CPNE1, ZFP36L2, SAMD3, CCDC6, GGCT, SRRM1, RGS10, IL15RA, SESN3, GNG2, FYN, TMEM50A, SLC25A4, TLN1, POLR1C, APEX1, AURKAIP1, AKAP13, CCT8, ERH, CCDC69, GPR65, IL3RA, COX6A1, LTB, DOK2, TXNL4A, CLIC1, LRRFIP2, HNRNPLL, TXNRD1, GGT1, TARS1, DNPH1, CORO1A, LTAP1, EFTUD2, NASP, ZBTB38, TAGLN2, AREG, LARS1, SPCS2, RORA, MT-CO1, CMTM3, NUDT5, KCNA3, RAB29, CALR, EEF2, HYOU1, RTCA, SMC5, CAPN1, TRMT61A, LMAN1, THEMIS, RABGAP1L, H3-3B, EML4, DPAGT1, SUGT1, TNRC6B, CAMK4, TIFA, IRF4, TM2D3, IMPDH2, F5, RGS1, PSMD8, HPGD, RABEP1, ATP5PF, GRAP2, FDX1, NEXN, KDELR1, ACTR1B, RSRC2, OFD1, AOAH, KLF6, UQCRFS1, TNFSF13B, SCML1, TRIM22, RAN, CALM1, SLC25A32, AFF1, ELOC, NOC2L, PNPT1, SELENOK, MT3, SET, CNN2, CELF2, HMGB2, RASAL3, IL17RB, KDM5B, EMB, CHIC2, PRELID3B, ITGB7, UQCRB, PFKFB4, GPRIN3, SNRNP40, PIK3R1, RBM3, MAZ, PAK1IP1, IKZF2, PSMB6, MAST4, SF3A3, FAM50A, DCK, RGCC, ROMO1, MATK, TFB2M, TNFRSF14, ICAM1, POLR2L, PYCR1, MT-ND1, LTA4H, SEC31A, MYBL1, RAC2, FLI1, POP1, COX4I1, CTSH, RNF166, CNPY3, DDIT3, CD48, YBX1, MAFF, UFD1, LDHB, TMEM258, NFKB2, CD55, SPN, PASK, MORF4L2, SNU13, SCAMP3, PMVK, LIMD2, UBXN4, LYAR, RHBDD2, DPM2, NR4A1, FLNA, TMEM165, APMAP, SRGN, TMED10, TRIAP1, IRF1, MAL, PSMC1, XRCC6, SLC2A3, EEF1D, CDKN1B, CDK2AP2, CAST, MYC, WDR5, LIMS1, TMEM156, NMRK1, CRTAP, MTFP1, TDG, PLAGL2, FCER1G, ELOVL5, POLR1F, HERC5, MPST, CSDE1, IFNG, PNN, ELF1, C8orf33, MT-ND4L, CMC1, TNIP2, BST2, CD7, TMEM273, BNIP3, BZW2, RAB11A, CD83, CCT6A, NOL8, IMP4, TCEAL3, XPOT, PDE4B, PFDN4, ABHD2, PCBP2, SOCS1, OCIAD2, HSD17B8, HAX1, ANP32B, GAR1, SUN2, SP140, PSMA1, IARS1, CTLA4, MANF, MBOAT7, SRSF1, GBP1, JUNB, GTF3C6, OSTF1, MYO1G, NCLN, SEPTIN7, TRUB2, ST8SIA4, GAPDH, S100A4, RWDD1, PSMG1, NDUFAF3, DOHH, MCRIP2, LDHA, PSMD12, SLAMF1, RCC1, CXCL11, PSMD7, RNPS1, CD3D, ARHGEF6, FKBP5, CFL1, PHLDA2, SYVN1, CALHM6, CSF1, LGALS1, CLIC3, TNFRSF12A, PRMT2, SLC16A3, RILPL2, MT-CYB, ARFGAP3, ZNRF1, LSM7, PWP1, SLC16A1, PDE4D, GADD45A, ATP5F1B, CITED2, CDK6, PSMB5, FABP5, EXOSC8, HSPA4, PLSCR1, LCP2, STK17B, MAGOH, PDCD1, TMX4, GMPPA, BCCIP, ELMO1, TRAPPC4, COA6, RAB9A, ICAM2, CST7, EAF2, ISYNA1, HLA-DRB5, U2AF2, KIR2DL3, ATG101, SSBP1, SAT1, IQGAP1, GLT8D1, MAF, GK, IKZF3, DDA1, SSB, HSPE1, SERBP1, ENY2, TENT5C, RAP1B, VIM, MLEC, PMAIP1, C15orf61, SLC1A5, OXA1L, TNFRSF1B, LAP3, IRF5, FES, TUSC2, BTN3A2, COPS3, SOD1, GATA3, SQSTM1, EIF3F, NUTF2, DDX5, C1orf162, H3-3A, MSMO1, ARAP2, RBMX, HLA-DPA1, SND1, PAICS, SAMD9, FAM174C, IL2RB, TMEM97, PSMB10, CTSL, SLC25A24, ATIC, ATF5, RNF130, ITM2B, RNF125, NFKBID, UFSP2, GZMA, CCR7, PSMC2, RABIF, TFAM, RHOA, PRKCH, NR4A2, PRELID1, CFAP36, PTPRC, MAGED2, RAB39B, CYB561, GTF3A, AMD1, ZNFX1, ARID5B, CCL4, ARHGAP9, SH2D1B, YPEL3, C12orf75, ADRM1, AP3S1, ALG5, DAPP1, PPIA, CDC42SE1, NARS1, SAP18, GTF2F2, ATP5F1A, LPIN2, ATF4, SRSF8, LETMD1, ITM2A, CAPN7, PPP1CC, GNA15, PELP1, CRELD2, BET1L, LAG3, TUBB4B, TRAF3IP3, GNLY, ANKRD12, NFKBIB, AIMP1, PBXIP1, NINJ1, CASP1, SLC43A3, VDAC3, VDAC1, CEBPB, SOCS3, TRABD2A, FAM216A, KRR1, NDUFB2, CCR4, PSMB7, TNFSF8, ORMDL3, CALM3, TUBB2A, RBM28, CEP57, WARS1, PABPC1, EBNA1BP2, CIRBP, PPIL1, SDAD1, OST4, AARS1, GLIPR1, FTSJ3, SEC11A, SINHCAF, ACTG1, GIMAP4, SPINT2, ELOVL1, NOL7, HNRNPUL1, TIMCC, ABRAXAS1, COX7A2, NOP53, MYL6, PEA15, ARF4, GK5, RHEB, GBP2, CNIH1, SDF2L1, PTGES3, AKNA, ATP5F1E, TNFRSF4, MCM7, DDOST, CKS2, ZNF706, LSM2, RIOX2, ARHGDIA, TUBA4A, ISOC2, SPPL2A, SELENOT, TAX1BP1, COPB2, USP3, PFDN2, USP36, PRF1, FKBP2, NFKB1, KLHL11, ABI1, MPHOSPH6, STOM, RBM8A, SETD2, SLC4A7, CD52, C1GALT1C1, CNBP, P4HB, SIGMAR1, MYO1B, TMEM263, CD247, LRRFIP1, PSMA6, PTGER4, TRAF4, NUCLEOLIN, STX11, CYCS, ING2, H2AZ1, HSPH1, NPC2, RFTN1, CD82, DPP4, MESD, ABLIM1, BTF3, RAP1A, PPDPF, CCDC47, CNOT6L, PLEK, RTCB, COXFA4L3, PHB2, SATB1, AHR, ZBED2, IL17F, SDF4, GART, RABGGTB, TMED5, LGALS3BP, PPM1G, PSIP1, PYCARD, ADRB2, CFLAR, POLR2D, HMGN3, TFRC, ATP6V0B, ARL6IP6, ANXA5, SPOP, NGDN, DHX15, TUBA1C, TNFRSF9, PREB, LAMP3, LEPROTL1, EFHD2, SPCS3, EIF4A3, RER1, TES, EIF4E, GNL2, ZFAND2A, DCXR, FAS, DPH3, FLOT1, DRC9, RDX, SRI, TIMM9, FASTKD4, AKAP9, DNAAF2, PGAM1, EIF4A1, ITGB2, POP7, PHF5A, TCEA1, XBP1, MT-CO3, GLUD1, ARMCX3, EXOSC4, SPTY2D1, MGAT2, PPIF, JTB, DNAJC4, CEBPG, FKBP4, HMGB1, HSP90B1, RAMP1, HNRNPA1, RSU1, GSTO1, ODF2L, FEZ1, PTPN1, HNRNPH3, SYTL2, FAU, APOBEC3G, TIMM8B, CD79A, GFUS, FNDC3A, RAB5IF, ZNF581, EOMES, LY9, ATP5MC3, WDR12, CCNDBP1, PHGDH, UCP2, PLP2, DKC1, SRSF3, CAPZA1, CISD2, POLR2K, WDR3, RAB11FIP1, CCT3, PSMD1, PPAT, CENPX, KLHL24, EWSR1, YWHAH, DDX18, FARSB, CCPG1, UBA52, KLHDC2, ANAPC1, JAML, NR4A3, KPNA2, CD200, LIMA1, CYB5R3, THEM4, QPCT, BNIP3L, PNP, HPCAL1, PRKX, PRKD3, RCN1, EXOSC5, CTPS1, KIF5B, CANX, TAF1D, GEMIN6, POLE3, EIF2S2, CXCR5, TOMM40, TESC, NOP2, PSMD14, ZNRD2, KDSR, ERCC5, IL2RA, EIF3E, ORMDL2, CD74, ALDOC, CCNG1, CD68, PSMB3, COPG1, MBNL1, ODC1, MYCBP2, EPSTI1, SOS1, EIF2B3, HSPA9, MT1E, GNAI3, CSTB, ADK, SELPLG, SAMHD1, DPH2, SEC14L1, ACTN4, BPTF, EGLN3, TXNDC15, ANXA7, TBL3, TMEM140, CMIP, PRDX2, RABAC1, GLRX3, TAP1, TUBA1A, NAA15, TMSB10, UBE2D3, DIMT1, AK4, ETV6, HSPD1, MAT2B, GOLGA4, COPS2, RNASET2, PAXX, NOP56, SELENOS, TMEM123, MCTP2, HNRNPA3, C1QBP, WDR46, UFM1, AAMP, APP, DYNLL1, ZFP36, RCL1, MLLT3, HSP90AA1, EGR2, GPCPD1, PRNP, BCL2L1, BSG, UBC, SHMT2, MXI1, P2RY8, EZR, LSM4, ARL5A, UBXN1, RHOG, CORO1B, PIM2, PFDN6, AEN, PLAC8, EIF6, NDFIP2, AHI1, SH2D1A, VAV1, ADGRE5, YPEL5, EEF1B2, HPRT1, PMM2, DDX17, GPATCH4, CYTIP, TOMM34, AGPAT5, LAPTM5, FUBP1, SYNCRIP, KIAA0040, IFIH1, PLK3, PCMT1, RABEPK, NUFIP1, CXCL10, HP1BP3, NGLY1, CYP51A1, MYL12A, SMS, ARF1, SRSF10, SLC25A3, DEGS1, APOL6, LMNA, IL10RA, OSM, GIMAP7, PSME2, BTF3L4, CDK4, APRT, S100A11, CSGALNACT1, HAVCR2, FUS, TMEM70, SELENOH, PGK1, RBM17, RGS16, EPHX2, LGMN, TMEM147, PSMD13, CCDC137, MB21D2, MSC, SLC29A1, NFKBIA, PSMA7, KCNN4, TANK, ST13, TNFAIP8, PHPT1, ZFR, NUDT4, IRF8, SEC23B, MCUB, LTA, HLA-C, SCML4, RACK1, BZW1, GYPC, AQP3, PDAP1, HLA-B, FXYD5, CCL4L2, S100A10, NDUFAF2, TOR1AIP1, CAP1, ZFP36L1, ICOS, ETF1, IPO5, UBE2L6, CHD3, STRAP, SUPT16H, SAMSN1, MVP, BTLA, HDLBP, SRM, DSE, TRIM5, MBP, IL15, TXN, CDKN1A, MTSS1, SF3B5, PKM, SEC61G, YWHAB, KMT2E, COX7C, POLR2I, LITAF, ERN1, H1-4, NDUFAF4, UTP14A, SPOCK2, RSL1D1, GRSF1, PRDX5, STK17A, LPXN, FLT3LG, XRCC5, TIMM8A, PHF3, HLA-DRA, LAMTOR5, DNAJB6, COTL1, FBL, ZNF331, ADAM8, LMAN2, MEI1, TPM3, SRSF2, TMEM208, PYHIN1, JAK1, NUCB2, AIMP2, UTP18, ZNF593, CD69, MIA3, BCAS4, PRDX4, RTN4, EIF5A, TMEM214, MPHOSPH10, TCERG1, FASLG, PPIG, TRAT1, TYMP, F2R, VSIR, SARAF, PSMC5, PRR7, HMGA1, RUNX3, ERO1B, PTPN7, SEPTIN11, GGA2, CYBA, RBBP7, ACP1, PTP4A3, PRMT1, CMSS1, RNF181, GBP5, AIM2, GZMH, FCMR, TNFSF10, UBL5, NAA50, REL, NDUFAB1, TOMM7, SLC25A5, CHMP2A, SLC38A1, PEBP1, HM13, SEPTIN6, IDH2, TMED9, ABHD3, SSR1, RAD23A, IFITM1, UBB, S1PR1, FURIN, SEC22B, SMARCA4, PDE3B, UCHL3, WDR54, CYSTM1, PTGER2, FOXP3, NCF4, EHD1, DDX10, UQCRQ, SLC25A33, SHISA5, SEPTIN9, IL21R, DAD1, SPSB3, ZFAND1, CD300A, RBKS, GSTK1, RGS2, SRSF7, CLEC2D, CDS2, MT-ND4, CISH, UBA5, ARRB2, DUSP16, IL12RB2, EEF1A1, HILPDA, STAT3, NIP7, TAF9, INPP5D, NCR1, NME1, HAPLN3, EMC7, TNFRSF25, GNG5, POLR3H, WDR18, TXNDC17, STAT1, BACH2, HSPA13, PHB1, CD2, PSMB1, AP3M2, MDK, TPT1, CHORDC1, TSR1, CERS5, FAM177A1, ESCO1, TSEN54, YWHAZ, MFNG, BEX2, IL16, BRIX1, EIF3J, NDUFB9, MIS12, GPI, IFI44L, SEH1L, CHST12, IFIT3, KRTCAP2, ANAPC16, KLF3, AIF1, DYNLT3, JPT1, CYB5A, LSP1, ID3, RAB24, SURF4, IFI16, ACTR2, TPM4, GADD45GIP1, ID2, TRAM1, CCDC59, MMD, POLR2E, WDR25, CENPV, TFAP4, SLC38A5, SLC7A5, SPTBN1, EIF4G2, COA4, SNX6, EPB41, HNRNPF, BHLHE40, TSLIG3A, GPR25, CDC42EP3, IKZF4, NDUFAF8, MCEE, CLDND1, KIF3B, SLC61A1, TMEM204, IFI35, OAS2, USO1, RAC1, LMO4, SMCO4, SEC61B, DDX56, RAB8B, DBI, ALG2, SAMD9L, EZH2, CD63, CXCR3, MFSD2A, GSTM3, PPP5C, GUK1, SDC4, VASP, TSPO, HNRNPH1, TSSC4, POLR2F, TNFAIP3, EIF4G1, TRAFD1, RNF145, METAP2, MT-CO2, CIAO2B, PGAP1, ARID5A, NUB1, EIF2A, CCDC167, ZPR1, ANXA2, PARK7, ARGLU1, TOX, BUD23, ANKRD37, DHX30, MYH9, RTL8C, CD99, LAT2, ZC3H7A, HNRNPR, CAPZB, TIMM50, LYST, DDX55, TOMM20, CYRIB, ABHD14B, WDR1, SMIM29, REXO2, TRANK1, LRRN3, PTPN13, LAS1L, SYNE2, EIF3I, EPRS1, HDGFL3, NOP58, ITPRIPL1, MT1X, AFG3L2, ABTB1, ATP1A1, HSPBP1, CD27, ANXA2R, TGFBR3, RGS19, ATP5MC1, CXCR4, GTF2A2, PNRC1, DHX9, WIPI2, CGAS, PLIN2, PFKP, CRELD1, EEIG1, STMN1, SLC27A2, THAP7, AK6, LY96, GPR15, HLA-DQB1, ATM, DNAJC3, CD28, CD226, SP100, ITGB1BP1, NCBP2, EBP, CCND2, GPR183, PNISR, MALSU1, BATF, IFNGR1, PRKACB, IL18R1, PNO1, PES1, TGIF1, PPIB, CHDH, UBASH3A, ARHGAP15, HCST, ARL8B, TYROBP, TMSB4X, TFDP2, SYNE1, POLD2, KLRD1, AUP1, NDUFA6, HSD17B11, CD151, UTRN, CDC37, TNF, NCOR2, PSME3, TLK1, EED, POLR3K, ATP1B3, HSPA5, LUZP1, WDR36, NSG1, QTRT1, LTV1, HSPA1A, TOP1, ALG3, KLRB1, BET1, POLR2H, HNRNPC, H1-3, OTUD5, MYO1F, TMBIM6, MAGT1, PTGDR, LAYN, TRMT112, RASSF2, SNX9, STX5, DGKA, NAGK, AATF, CCR6, PSMC4, PEMT, BIRC3, LMO7, TMA16, KIR2DL4, MAT2A, NOP14, PPP1R15A, PUS1, TMEM138, LYPLA2, RBCK1, MYADM, ZBTB32, ATP2B4, EPHB6, TTC39C, SNX10, GABARAPL1, CTSB, POLDIP2, IPO7, MAP2K3, TMBIM1, EXOSC3, SH2D2A, PDF, DDX49, UPP1, FRMD4B, FERMT3, EMP3, LGALS8, P4HA1, EIF1AX, TBCB, SEC63, GLRX, NANS, TXNL1, CD53, PSMB2, MX2, TWF2, FTL, CLK1, FHIT, SLA, SF3B6, NOC4L, NCAM1, DERL1, IDI1, SCAF11, C19orf53, SH3BGRL3, UBE2G2, PSMD2, ATRX, EIF2S1, EDEM3, CBLB, CCND3, KLRG1, KLF2, DDX6, CD6, PTRH2, DUSP6, USP14, AIRIM, CCT5, TIMM23, GZMM, UBE2L3, PRDX1, LBH, UXS1, UGP2, SYTL1, MDH2, TPI1, SURF2, IL2, GSPT1, SFXN4, SLC25A6, CD5, SYTL3, TMEM120A, TNFRSF18, RIOK1, NKG7, IL32, IL4R, INPP4B, PSMA3, IFITM2, REEP5, GIMAP6, INSIG1, BTG3, MAP1LC3B, LACTB, PIM3, RBBP4, TCF7, NDUFS6, NFATC2, CCL20, ANXA6, CDC123, ARHGDIB, CHID1, WDR43, CWC15, BMS1, PSMD6, AHSA1, SASH3, NDUFV2, ITK, PFKFB3, TRMT1, CMTM6, WDR74, TUBA1B, CDC42SE2, WDR4, SLC5A3, COX5A, ITGB1, SSR2, NSA2, ABRACL, DNAJC1, ZEB2, NUDC, MAP4, PTPN6, IL22, DHRS3, ZC3H12A, ADAM19, DCAF13, RESF1, NAMPT, PUM3, EIF3G, GPR171, METTL5, TUT4, NFE2L2, LGALS3, STIP1, GALM, SNX5, SLC25A19, CHCHD2, RTKN2, PLPP5, MYDGF, CREM, SLC5A6, CYC1, MAP3K8, CCL3, TIMM13, TMOD3, CAMTA2, ERLEC1, MT-ND3, SOCS2, CCT2, SAR1A, CLEC2B, VCP, TALDO1, CENPC, NTMT1, RBM25, SDHB, IGFBP7, FAAH2, ADAM10, BCL2L14, ARL6IP5, NAB2, MAPK1IP1L, VAMP5, KLRC1, DUSP2, MPHOSPH8, MIIP, NUS1, NLE1, PDCD10, KIF2A, C21orf91, P2RY10, TP53I13, TMPRSS3, PABPC4, GNB2, ABCE1, IFRD2, POLD4, RNF213, YDJC, TRIB3, TSC22D3, KDM3A, DNAJA2, TMEM167A, GNPDA1, TNIP1, TMEM126A, UCHL5, COX8A, YARS1, PAK2, IL4I1, JAKMIP1, CXCR6, PPP1CA, CTU2, CKLF, POLR3D, ZBTB25, MGST3, TTC3, XRN1, PSMD3, GNL3, COPZ1, DGUOK, DCUN1D5, VDAC2, IFI6, RRS1, LGALS9, LIPA, IDH3A, CNIH4, DRG1, EVL, YIF1A, GFM1, ARHGEF3, UBQLN2, EIF2S3, STK38, PPP1R18, PAG1, AK2, CCR5, CYTH1, IER2, PTP4A1, SGK1, NDRG1, MTDH, BOP1, G3BP1, NFAT5, DUSP4, NIBAN1, HOPX, RASA3, STOML2, PHF6, R3HDM4, THAP2, BUD31, BCLAF1, NPM3, ADISSP, HMGN1, HLA-DPB1, SLAMF7, UTP3, TNFRSF11A, RORC, NOC3L, TC2N, ITM2C, ASNSD1, ACTB, EIF4B, NUCKS1, WIPF1, DNAJA1, NCOR1, CD44, TECR, RAB27A, DDX54, GNG8, GLIPR2, NHP2, SYT11, ADGRG1, LYSMD2, G3BP2, NAP1L1, NOM1, LY6E, SELENOM, BID, IL13, C12orf57, ZYX, EXOSC2, NOPCHAP1, GNG4, RIPOR2, PTTG1IP, SSR3, S1PR5, UTP4, GIMAP2, OSTC, WDR75, GCC2, RALA, DDIT4, EMD, PFDN5, MT-ND5, STAT5A, UBA2, GZMB, AHNAK, TRMT10C, EVI2A, BAK1, FARSA, PDCD5, LEPROT, IPCEF1, DYNLRB1, RBMS1, CUTA, EIF4EBP1, TIMM10, ENO2, FOS, STT3A, CCDC86, IER3, PHLDA1, APOL3, MPI, PTMS, EIF3M, NME2, PLAAT4, DCTPP1, HNRNPU, VAMP8, SLC25A39, LAPTM4A, CTNNA1, PIM1, PCNA, FKBP11, ZBP1, RSAD2, ZFAND5, SESN2, TRAP1, DERL2, GNPTAB, ACTR3, TUBB, UTP6, SMAGP, MTHFD2, YWHAE, TARBP1, ETV7, RNF149, MRFAP1, RAD21, STING1, SLFN5, ZBTB16, RHEBL1, PDIA6, TMEM243, ELL2, GPSM3, CAPG, HBEGF, FOXP1, NAF1, CD40LG, FOSL1, BCAP31, PTS, NECAP2, CD320, TGS1, RAD23B, NCOA7, HMOX2, EHD4, CTSC, MAK16, TKT, RTRAF, NOL10, NBDY, BIN2, ESF1, GOLGB1, SLC4A10, PUF60, HK1, CYSLTR1, GORASP2, ISG15, ISG20, ABI3, HDAC2, N4BP2L2, HLA-DRB1, IFITM3, CD37, C1GALT1, WDR77, ACTN1, ETS1, CRIP1, BCAP29, MCOLN2, RSL24D1, CALM2, RIN3, PPP2R5C, SYNGR2, IFIT1, PRMT3, MYBBP1A, GRWD1, DNAJB9, PDIA3, CCT4, NXT1, RNASEH1, DTHD1, UBE2A, CMTM7, PBX4, CEBPZ, ALKBH7, TRAF3IP2, SFPQ, SMCHD1, HS3ST1, POMP, NFKBIZ, PSMD11, FTSJ1, NSMCE3, ATP5MC2, EIF5, BYSL, OXNAD1, TPR
Column: 41467_2024_49050_MOESM4_ESM.xlsx-Supplementary_Data_6-Supplementary_Data_6_Gene_markers_for_each_CD4_T_cluster_compared_to_all_other_clusters

Genes (127): SSR3, ARF1, HSP90AA1, HSP90B1, FAM162A, CFL1, SLC3A2, ARF4, PSAT1, PPIB, FKBP11, SELENOH, LMAN2, TRIB3, STT3A, CRELD2, SEC61B, MT-CYB, GBP4, KDELR2, CANX, GORASP2, RPL22L1, BNIP3, GOLGB1, SELENOS, FYB1, SEC61G, OSTC, SELENOK, P4HB, TCEA1, MLEC, ALG2, TCF7, RSAD2, HYOU1, FKBP2, XBP1, TALDO1, SEC11C, HILPDA, EIF1, TNFSF10, DNAJC3, IFIT3, SOCS1, P4HA1, AARS1, RPN1, PRDX1, SRPRB, CISH, SEC61A1, HSPA8, TMED10, UFM1, HSPA5, LMAN1, ERLEC1, GIMAP4, PDIA3, ARFGAP3, LTB, SURF4, SERP1, PIM1, DNAJB11, SDF2L1, SPCS2, PDIA4, CXCL10, TRAM1, NUCB2, MTDH, TMED2, MYDGF, SEC24D, TMED9, USO1, GBP1, HM13, SATB1, CDK2AP2, SSR2, ARMCX3, PDIA6, MANF, FTH1, IFI6, SSR1, LTA, PPP1R15A, SELENOW, RPN2, GIMAP7, PPIA, LGALS3, H3-3A, SLC2A3, GMPPB, SLC43A3, DDIT3, HERPUD1, LIMD2, ACTG1, TNFRSF4, ACTB, SHMT2, TAF1D, TMEM258, CISD2, SRPRA, IFITM3, MTHFD2, CALR, CD52, DERL2, KRTCAP2, GPI, MT-ATP8, SELL, MT-CO2, SSR4, NANS, DNAJB9, PLPP5
Column: 41467_2024_49050_MOESM4_ESM.xlsx-Supplementary_Data_8-Supplementary_Data_8_Differentially_expressed_genes_between_Cluster_1_and_2

Genes (1468): GK, APOL3, COA6, EEIG1, JUN, EPB41, TDG, PFDN6, CARD16, NUTF2, EPC1, STAT5B, STAT1, SH2D2A, FYB1, TPM4, MIX23, RCC1, EIF3D, SPOUT1, TMBIM6, CALM3, UTP14A, ARRDC2, MBOAT7, DNAJC1, KDM6B, YWHAZ, POP7, GPATCH4, DDX49, FOXP1, USP3, ITM2A, CYB5R3, CDC123, IKZF3, NLE1, SLC29A1, CCDC69, RABAC1, CD99, CYCS, BET1L, CDK4, SLC25A5, SAMHD1, FOXP3, CDKN1B, PRF1, HDGFL3, MT-ND4, DPP4, PPM1G, RDX, FBLN7, TRMT10C, IL32, MRFAP1, UCK2, TIMM23, B2M, MAZ, MYC, RSU1, SLA, SOCS3, NOM1, IL17F, HLA-B, TECR, TCERG1, TNFAIP8, GPR25, ZNF706, RBPJ, NAA50, ESF1, SDAD1, CUTA, TXNL4A, ZNF581, CMSS1, VASP, CLEC2D, CTLA4, RABGAP1L, MT-ATP6, TOMM20, AATF, MSL3, BTG1, COX17, ARL5A, TPP1, ANKRD12, GRSF1, LINS1, DDX60L, SLC27A2, LY6E, MYO1G, RNF168, FXYD5, RAC2, S100A6, ADISSP, STAT5A, DDX55, TESC, KIAA0319L, PUS7, PNN, SLAMF1, LRRFIP1, NEXN, OLA1, ARGLU1, ATP8A1, CD52, EIF4E, MFSD2A, CD82, TAGLN2, C1orf52, TPI1, H4C3, LIMS1, ATP5F1B, PKM, NOP2, CNIH1, DRAP1, MCRIP2, NACA, NOB1, LBH, MT-ND3, BEX4, EEF1D, GADD45A, YPEL2, FABP5, PTP4A1, TC2N, SMCO4, TXNL1, SPTBN1, EAPP, TFRC, RGCC, LMNA, FTL, APBB1IP, HLA-DQB1, ATM, SOCS2, WIPF1, TRANK1, TUBB2A, ARHGDIB, JAML, CDK2AP2, TXLNG, COPS3, SRSF8, GNL2, SHFL, LUC7L, ESCO1, RNF149, KIAA0040, EIF4A1, RSRC2, EGLN3, TRAP1, PNRC1, CWC15, NUS1, SMAGP, TNFSF14, CALM2, PCNA, RTN4, POMP, RACK1, CTSH, CD200, COXFA4L3, NDUFS6, MYADM, CAP1, IDH3A, RAP1A, ZFP36L1, MT-ATP8, IFITM2, IPCEF1, POLR1G, SLC5A6, BEX2, HMGN3, EIF3E, LITAF, IQGAP2, SCAMP3, RBM25, NOP16, CTSL, OPTN, RNF125, RTKN2, GBE1, WDR5, PABPC1, PSIP1, TRAF1, ITK, PDE3B, CSDE1, VAMP8, RIOK1, DUSP4, FCMR, SLC25A3, TSHZ2, CREM, FARSA, TRAF3IP2, CD37, TIMM50, STING1, CCNG1, STRAP, STMN1, ATP5MC2, NOP53, SET, NUCKS1, CXCR3, NOP58, SOCS1, GSPT1, ASXL1, MT-ND1, SHMT2, LNPEP, PCM1, MTR, CORO1B, AFG3L2, PTBP1, MAK16, WDR74, ARL6IP6, CDK6, NR2C2AP, RSBN1L, SRSF1, AK4, GPR65, SEH1L, JMJD1C, FKBP4, KCNN4, JTB, PLAGL2, ID2, YTHDC1, CD40LG, TIMM44, P2RY8, ERN1, MCUB, HLA-DPB1, KLF3, CHMP4B, LARS1, NAF1, UBQLN2, PPP1CA, AHSA1, HIF1A, NDUFAB1, OSTF1, RBCK1, GBP1, AIMP1, NCOR2, DCXR, ASNSD1, PLP2, PHF6, GIMAP4, GOLGB1, ITGB1, SLC25A19, SNX10, CCDC86, LSM7, PFDN4, TPT1, PEBP1, TIMM8B, IMP4, NUDT4, KMT2A, RNPC3, WDR75, RABEP1, ANP32B, LSM2, CRIP1, ODF2L, PHB1, BCCIP, TMEM126A, ZFP36L2, PARK7, TTF2, TIMM10, IFNGR1, SLC5A3, KLF6, CCT6A, GAPDH, CMTM7, RGS1, PPP1R2, CD96, CYB5A, PPP1R15A, GNL3, FHIT, CCT2, TMEM131L, H2AC6, TNFRSF4, PWP1, PAIP2, EIF3M, SH3YL1, HUWE1, ANAPC1, DNAJA3, GPBP1, NEFL, NOL10, BANF1, ICAM2, PCBP1, EIF3F, PIM1, IL21R, SRSF7, TBL3, KPNA2, IL2RB, TKT, UTRN, CD2, RABGGTB, CISH, BIN2, RHEBL1, PFKP, METAP2, LPAR6, ENO1, IFIT3, TRIM22, TBCB, RCL1, ITM2C, CCDC124, FAU, NBDY, BTLA, CYSLTR1, NDUFS3, MARCKSL1, DDIT4, VDAC2, DUSP16, RBMX, TMEM147, H1-3, KDM3A, CD53, GEMIN6, HEATR1, BNIP3, MT-CO1, CYTH1, GPR171, UNC119, PSMA1, AKR7A2, KLHL24, SPPL2A, EVL, ETS1, SP140, DNAJC2, NUCLEOLIN, EIF2B3, S1PR1, ZC3H8, FERMT3, CAMLG, EVI2A, YARS1, SYNCRIP, TNF, LAG3, ZBED2, TIFA, TCF7, HSPA5, CAMTA2, GPSM3, NSMCE3, PFN1, MSMO1, GLIPR1, EXOSC3, DDX56, GMPR2, SF3B5, EIF2AK2, EGR2, TMEM273, TIMM13, WDR43, ELF2, UPP1, STOML2, POLR3G, HERC5, CAST, EIF3J, GPRIN3, TRIM44, BHLHE40, RASA3, TLE5, PCBP2, HNRNPD, LMO7, FAM177A1, GBP4, APOBEC3G, FLNA, UBA2, CLIC1, GNA15, HSP90B1, RGS16, KPNB1, IFI35, NPM1, LUC7L2, HSPA9, BCL2A1, PRKX, TANK, LEPROTL1, HSPD1, LETMD1, LTA, GSDMD, AHNAK, COPS2, HBEGF, FOSL1, TXNIP, SLC25A33, SRSF3, MLLT3, PTMS, NR4A3, UTP11, PDIA4, MYCBP2, NFKB1, AREG, TFAM, DHRS7, IL3RA, HSPA1A, TTC3, RAN, ISG15, TMPRSS3, RNPS1, SINHCAF, RAB29, AIMP2, BUD23, TGIF1, C1QBP, SF3A3, SARAF, COX5A, SASH3, NR4A2, PSMD13, TM2D3, GFM1, MRTO4, C1orf162, ZC3H15, ATF5, MYBBP1A, IL16, AP3M2, GIMAP5, SELENOH, CCDC57, CFL1, CD6, CST7, PABPC4, FAAH2, EFTUD2, FURIN, XRCC5, MT-ND2, CYTIP, METTL5, PSMD11, RNF114, HPRT1, GNG8, CCDC66, VCP, SLC3A2, PSMB10, TAPBP, PLD3, TNFRSF25, BRIX1, AKNA, CCND3, SFXN4, TSC22D3, SMCHD1, YWHAH, DDX6, CHORDC1, CSF1, MAGOHB, CYP51A1, NOL11, TSR1, PRDM1, APP, IFI6, GATA3, IRF4, LGALS1, CSTB, PMAIP1, NCLN, UGP2, PBXIP1, LSM4, ZNF292, HILPDA, CD44, GSTO1, TMOD3, TIMCC, TRAF3IP3, IFRD2, SPHK1, AIRIM, TNFSF10, ZNRD2, NSMCE1, YPEL3, SH3KBP1, ILF2, ODC1, SOD1, ENO2, HERC1, PNISR, GBP5, DDX17, ACTB, XRCC6, PYCR1, KLF2, ATP5MC3, NOC4L, FKBP5, APEX1, GSTK1, TMSB10, BCLAF1, HLA-F, DHX9, MIIP, HAPLN3, CCL20, COMMD6, FTH1, TRAT1, TUBB, THAP2, AAMP, NCBP2, SELPLG, EIF5A, DCK, ACAT2, CENPV, CYBA, NELFCD, SPCS1, TTC39C, MRRF, NAGK, CTSB, SF3A2, DCTPP1, EMP3, CNPY3, SSB, PRKD3, NDUFB9, SETD2, PPA1, HNRNPR, COA4, CD63, HSPA4, TCP1, GRK5, PIK3R1, GYPC, EIF4G1, NOC2L, NASP, LIMA1, ALDOA, SLFN5, NR3C1, PRKCH, PUS1, QPCT, SGK1, RGS10, KCNA3, HLA-A, CD69, HLA-DRB5, MAP4, PFKFB3, DDX18, CRTAP, MAT2A, PCMTD1, GPX4, DNAAF2, NR4A1, PRKACB, XPA, EIF3L, TOMM5, BCL2L1, ATP5F1A, DNTTIP2, TMEM70, RNASET2, ILF3, ATP1B3, IPO5, WDR46, PFDN2, POLR2K, IMPDH2, SPINT2, HNRNPH1, PSMD3, CBLB, POLR2D, EEF2, CREBRF, MAL, PRDX1, IL4R, CAMK4, MYL6, RNF166, H1-4, CCR6, CD226, MBP, CCNL2, KRI1, TNFRSF18, NDUFAF4, EEF1B2, PTGES2, AEN, DPH2, POLD4, FBL, PSMG1, RUVBL1, PAK1IP1, CCND2, CREBZF, SPART, RCAN3, TRNT1, RABEPK, RARS1, PUM3, MAGED2, MTHFD2, TMEM97, ZMPSTE24, SEPTIN9, ING4, HSD17B11, AHR, SATB1, PES1, CD27, SLC25A39, MB21D2, PNPT1, TMEM138, CAPZB, PRMT5, NIPBL, GMFG, PYCARD, CEBPZ, TMA16, TRUB2, PNPLA2, PSMD12, COX4I1, TIMM9, EBNA1BP2, PPIB, CD5, ANKZF1, PDCD4, NGDN, CD3D, THEMIS, SH3BGRL3, PHF3, IARS1, DDX54, NICOL1, R3HDM4, ALOX5AP, FLT3LG, OST4, IL12RB2, BRWD1, SP140L, PIK3IP1, CTU2, FAM174C, EEF1A1, UQCRB, NIP7, EIF5B, EHD1, FTSJ3, ABTB1, KLF10, SLC38A5, SH3BP1, LTV1, CCT7, TRA2B, MORF4L2, ARID5A, CDC42SE2, ZC3H12A, TATDN1, RRS1, EIF5, RESF1, PPM1M, OAS3, YWHAE, DIMT1, TMEM50A, FRMD4B, ERI3, HSPH1, ZCCHC7, GART, MGST3, WDR12, CORO1A, ZBTB20, PDCD2L, WDR3, BOP1, PEMT, TPM3, CAPN1, NDRG1, MAFF, DCUN1D5, AKAP9, RBL2, SF3B6, AHCY, CD70, CCT5, NOP56, NAA20, SIDT1, INSIG1, RALA, KDM4C, CTSC, PSMA6, PDCD5, DBI, LRRC59, TFB2M, SDHA, POLR1F, NOL8, EIF4EBP1, HNRNPUL1, PPP5C, BZW2, PRDX3, IFI44L, TYMP, SLC16A1, CMTM6, TIMM8A, CSK, CD28, RIPOR2, UTP18, PDCD2, GIMAP7, LCP2, CEP57, IL27RA, ZNF638, BMS1, NSA2, POLR3D, CGAS, CHID1, SNX5, GADD45GIP1, TMEM204, ZRANB2, WARS1, DRG1, EXOSC5, RIGI, MMD, SLX9, RTP4, BCL11B, BYSL, C19orf53, CALHM6, SORL1, PHB2, BST2, ABHD14B, CD300A, SP110, DKC1, PRMT3, YDJC, LGALS3, RBIS, BCAS4, MTDH, PTMA, ATP1A1, GABARAP, ICAM1, ETV7, ITGA4, PDE4D, ARRB2, ATF4, DYNLL1, HNRNPAB, CLK1, CD83, ARHGDIA, MYBL1, HSP90AA1, KIF2A, PTPRC, RAD23A, NUMA1, CCR2, CISD1, FTSJ1, RBMS1, JUNB, CXCR6, CCT4, UQCRFS1, WDR4, PHF11, SF1, ADSL, CAPN7, AIM2, CLK4, NOC3L, ITGB2, HMGN2, UBXN1, HSD17B10, TUBA1A, ACTN4, IGBP1, SAT1, TOP1, EIF4A3, SNRNP40, ZFAND1, PSMA3, UTP4, PSMD6, RBM17, TNFRSF9, PIM3, SLC43A3, HTATSF1, PTGES3, GNG4, POLD2, ICOS, LGALS3BP, PASK, NOLC1, ATIC, IFIT2, TES, SCAF11, DEK, BNIP3L, ABLIM1, BTF3, HSP90AB1, POLR1C, CCNL1, DYNLT3, PIAS1, MAP1LC3B, IQGAP1, ARAP2, AMD1, TMSB4X, FAM216A, UBAC2, SRRM1, GPR15, CALM1, NOL7, NARS1, CFLAR, DDB2, ARHGEF3, IRF3, TIMP1, TRIAP1, ASNS, EIF1AX, EXOSC2, SOS1, ETV6, YBX1, SESN3, RUVBL2, ARLN, GRAP2, CMC2, GAR1, HLA-DPA1, NFKBIA, NDFIP2, GADD45B, ORMDL3, ZPR1, TUBA4A, RAP1B, METTL1, CHD2, MPHOSPH10, TGFBR2, TRAPPC6A, NOP14, N4BP2L2, GNG2, GLRX, RNF213, PIM2, ELF1, STAT2, U2AF2, IL6ST, CCDC137, NOPCHAP1, EXOSC8, GZMH, VIM, PA2G4, INPP4B, IL7R, NDUFAF8, CDKN1A, PAICS, EIF3G, LTAP1, GNPDA1, SH3BP5, BTN3A1, S100A10, EXOSC7, DUSP2, PRR7, YPEL5, TUT4, SPOCK2, YWHAQ, CCR4, NAB2, LTB, CTPS1, KLRB1, EML4, GTF2A2, NMRK1, BCL2L14, PPP2R5C, SLC1A5, KDM5B, APRT, NAA15, C12orf57, HNRNPU, TOMM40, ZBTB25, CHDH, NUDC, USP36, LEF1, UQCRQ, PTTG1IP, GTPBP4, MCM7, PPIA, NMI, ARHGAP30, TBC1D15, IFNG, DDX10, AFF1, CD38, GZMA, GRWD1, ITM2B, CHD3, EIF2A, TNRC6B, DOHH, REL, TWF2, TNIK, BACH2, EMC8, GGCT, ZBTB16, SMARCA4, GABARAPL2, TRMT112, DHX15, CNN2, BIRC3, DRC9, OXA1L, GTF2F2, HNRNPH3, AKAP13, VSIR, MYL12B, ANXA2, PPIL1, IFITM3, SDHB, MAGOH, S100A11, SLC25A6, MT1X, MBNL1, ETF1, CAPRIN1, SELENOK, KDSR, EMB, LAPTM5, CASP1, HLA-C, ADSS2, DCAF13, ATP5MC1, NUB1, SP100, NT5C3A, HMGA1, PDE4B, CSGALNACT1, EIF6, AK2, TMEM59, ACTN1, MIA3, GCC2, RSAD2, PSAT1, IL2, POLR2E, SIGMAR1, DDX60, MPHOSPH8, PHF5A, NTMT1, C12orf75, ABCE1, TXN, DDX21, ATP5MJ, MSC, SRFBP1, FKBP2, HDAC2, CKS2, DHX30, PTPN13, TRMT61A, SENP7, CCR5, NARF, HS3ST1, GABARAPL1, ARHGAP15, FYN, UTP6, CCDC91, CLEC2B, ILK, TOMM34, CD74, EIF3I, WDR77, GNB2, ZFP36, CAPG, CCT3, POLR3H, TIMM17A, ISOC2, LPIN2, ZNF331, CCL3, TAF9, TMEM243, HSH2D, MXI1, SERBP1, GDI1, IFNGR2, NECAP2, IRF1, FNBP4, GFUS, FAS, TTC17, FARSB, TRADD, CD7, SQSTM1, ALG3, QTRT1, TLK1, CENPX, SLC40A1, FLOT1, SFXN1, SSBP1, GNLY, EPRS1, PLK3, ANXA5, PSMB5, CITED2, EXOSC4, SMARCA2, ACP1, FDFT1, ISYNA1, HNRNPC, SNX6, CXCL10, ACAP1, PRNP, NAXE, NDUFV2, LCP1, RORA, UCHL5, DNAJA2, PSMB7, SAP18, NAT10, GIMAP2, SRSF10, ITGB1BP1, PSME2, TACC3, MYL12A, HSPBP1, UQCC2, SMC5, PDF, RAB11FIP1, S100A4, PNO1, CNOT6L, EHD4, ARMC10, PGAP1, FUS, ORMDL2, FLI1, CHD7, POLR3K, TRMT1, STK38, CXCR4, DENR, ENOPH1, PSME1, DNAJC4, BOLA3, IL13, SRM, TMEM123, NHP2, LSP1, SELL, WDR18, CHCHD2, YIF1A, BTG3, PTPN6, IRF8, GTF3A, FEZ1, NELL2, PUF60, TGS1, CASP4, AK6, HNRNPA1, G3BP1, LMO4, CYC1, C21orf91, SLC4A7, SMDT1, ADAM19, HP1BP3, EIF3A, MVP, PLAC8, CHIC2, LDHB, FASTKD4, IFT57, PPIG, LYST, BTN3A2, SLAMF7, TNFRSF1B, STK4, POLDIP2, RSL24D1, CXCL11, CD79A, TAF1D, LSM5, SNU13, KLHDC2, IER3, UBE2G2, GLRX3, NFKBID, P2RY10, ABI1, PELP1, MALSU1, NAP1L1, NME2, RTL8C, DDX39A, SSH2, TCEA1, GPCPD1, C8orf33, TRAF4, EIF2S1, EIF3H, NME1, AQP3, ARL6IP5, PMM2, CHCHD3, NUFIP1, IL15RA, RTRAF, RAB9A, PDAP1, SAMD9L, DNAJA1, CCDC59, IL17RB, ASH1L, RSL1D1, BATF, CHCHD10, KAT6B, ME2, TSPO, PMVK, TOM1, FKBP1A, TOMM22, RHBDD2, NDUFAF2, ST13, BTN3A3, PSME3, MFNG, HNRNPDL, POLR2I, TNIP1, ANXA1, EIF2S2, UXS1, IER2, COX8A, ABRACL, DEGS1, ZMYM2, DPM2, TUFM, MDH2, CD55, GZMB, UBA52, HSPA8, KRR1, MT2A, ID3, HMGB2, CD320, SURF2, TYW3, CCDC107, COA1, PLAAT4, ARID5B, HDDC2, PTRH2, AGPAT5, ARHGAP9, IL22, SYNE2, OAS1, GALM, CCT8, EMC6, TRIM5, GEMIN4, SFPQ, INTS10, IPO7, NDUFAF3, IGFBP4, LMAN1, POLR2H, HLA-DRB1, LAS1L, ATOX1, ALKBH7, BTF3L4, CNBP, TOX, TUBB4B, POLR2F, IFITM1, BLM, ZNF593, HSPE1, SRSF2, WDR1, UBE2L6, PPP1R18, ERH, TSLIG3A, IL10RA, THEM4, EIF4B, CAPN2, CCNI, SLC4A10, WDR54, PFDN5, SLC16A3, SRGN, TOMM7, S1PR4, CFAP36, SEPTIN6, TAGAP, LYAR, ADAM8, PRELID3B, DUS3L, RBM28, IL4I1, SLC7A5, NIFK, MX2, ACTG1, WIPI2, UBB, PPAT, ACTR3, MAF, SUPT16H, WDR36, NPM3, PRMT1, RANBP1, ATP5F1D, VAMP5, TFAP4, RBM8A, MT-CO3
Column: 41467_2024_49050_MOESM4_ESM.xlsx-Supplementary_Data_9-Supplementary_Data_9_Gene_markers_for_each_EM_CD4_T_cluster

Paper: PMC11189459 (part 1 of 2)
